Paper: PMC12288032
Gene lists read by software from the paper's tables and supplementary files (Rummagene). Names were converted to human gene symbols, whatever the organism studied; row order is not kept.

Column: vdaf147.nxml-Table_1-Unnamed_1
Genes (26): EGFR RAVER2 ETFA PHLDA1 MDM4 LRIG1 AKT3 FAM20C AKAP6 VTI1A TERT SLC16A8 D2HGDH IDH1 CYP4F12 LMF1 PHLDB1 TP53 MAML2 HEATR3 FAM181B STN1 RTEL1 RAB27A ZBTB16 STK38L
